Paper: PMC9868132
Gene lists read by software from the paper's tables and supplementary files (Rummagene). Names were converted to human gene symbols, whatever the organism studied; row order is not kept.

Column: fimmu-13-1103166.nxml--Name
Caption: For further precise identification of the epitope, ten different truncated peptides were synthesized ( **Table 2**)  Sequences of peptides synthesized in this studyF1F2F3F4F5F6F7F8F9F10
Genes (8): ATP5PF, F10, F2, F3, F5, F7, F8, F9
